Paper: PMC11481998
Gene lists read by software from the paper's tables and supplementary files (Rummagene). Names were converted to human gene symbols, whatever the organism studied; row order is not kept.

Column: ijn-19-10321.nxml-Table_1-Run
Genes (11): F2, MAMLD1, F8, F10, F11, F3, F7, F12, F9, ATP5PF, F5
